Paper: PMC5154845
Gene lists read by software from the paper's tables and supplementary files (Rummagene). Names were converted to human gene symbols, whatever the organism studied; row order is not kept.

Column: v1.xml-Table_2-Gene
Genes (46): ACKR3, ACTB, AIF1, CCL1, CCL13, CCL17, CCL2, CCL20, CCL21, CCL27, CCL3, CCL4, CCL5, CCL7, CCL8, CCR1, CCR10, CCR2, CCR3, CCR4, CCR5, CCR6, CCR7, CCR8, CCR9, CX3CL1, CX3CR1, CXCL1, CXCL10, CXCL12, CXCL13, CXCL16, CXCL2, CXCL9, CXCR1, CXCR2, CXCR3, CXCR4, CXCR5, CXCR6, GFAP, MAP2, OPRD1, OPRK1, XCL1, XCR1
